Paper: PMC13742195
Gene lists read by software from the paper's tables and supplementary files (Rummagene). Names were converted to human gene symbols, whatever the organism studied; row order is not kept.

Column: mmc1.docx-0-Model; mmc1.docx-1-Model
Genes (5): KRT17, MYBL2, ODC1, PTHLH, UCHL1
